Paper: PMC10066589
Gene lists read by software from the paper's tables and supplementary files (Rummagene). Names were converted to human gene symbols, whatever the organism studied; row order is not kept.

Column: mmc2.xlsx-Sheet1-Unnamed_2
Caption: Supporting Table S2
Genes (129): FBXW2, ASB4, UBR5, CUL4B, TRIM74, SKP2, FBXO28, UBE2O, ASB3, ZBTB49, FBXO9, MARCHF9, HERC4, FBXL13, FBXL12, FBXO10, TNFAIP3, RNF111, KLHL1, KLHL36, SPSB1, RHOBTB1, TRIM73, KLHL14, FBXL18, WSB2, FBXW7, PRKN, RNF40, LGALS3BP, RCBTB1, RAPSN, DET1, FBXL8, HECTD1, ANAPC2, RAB40A, KLHL26, KLHL15, RNF19B, KLHL13, ENC1, KLHL10, KLHL22, KLHL29, KBTBD4, G2E3, KCNG1, RNF10, VPS41, FBH1, AREL1, BTRC, MDM4, TRIM37, CUL1, LRSAM1, PCGF3, HSPA1A, FBXL14, TRIM36, SPSB3, FBXO34, FBXO4, WWP1, ASB2, FBXO38, STUB1, TRIM17, KCNA6, PCGF6, KLHL32, FBXW5, TRIM32, TRIM49, KLHL38, KCNS3, FBXO25, FBXL3, HECTD3, TRIM7, KBTBD7, FBXO27, ZBTB17, HERC6, KLHL6, ARMC5, KCNA5, DTX4, PCGF1, RFWD3, SOCS6, FBXO3, SYVN1, LNX1, HECTD2, CUL3, ZBTB20, NEDD4, TRIM41, TRIM2, NHLRC1, ASB17, HERC5, UHRF1, KLHL23, ASB6, TRIM21, CUL5, FBXL15, KLHL34, ZNF598, FBXO40, TRIM56, FBXO17, KCTD8, RCBTB2, VPS18, FBXL2, FBXO6, SF3B3, TRIM10, GAN, PRPF19, KLHL25, SH3RF2, CUL2, FBXO24, FBXW11

Column: mmc2.xlsx-Sheet2-Gene_Family_Name
Caption: Supporting Table S2
Genes (10): RNF2, CUL5, RNF5, CDH1, UBR5, RING1, OBI1, TRIM21, AMFR, DTX3L
